Paper: PMC11874558
Source: Rummagene, which extracts columns of genes from supplementary tables. Genes are given as human symbols even where the study used another organism, and not in the table's order.

Column: mmc1.xlsx-Table_S5-Unnamed_1
Genes (58): KCNC2, TPPP3, LMOD2, MKNK1, MB, RRAD, EGR3, CCDC149, CNKSR2, NOXO1, JUND, FGF16, ADORA2B, RBP7, TET2, MUSTN1, DACT2, ALB, ATF3, KIAA0825, DDX24, HABP2, ANKRD2, EDA2R, VGLL2, ENAH, MYOZ2, PHLDA2, HSPB7, XIRP1, TMEM108, CNN1, RICTOR, FHL1, CSRP3, PPP1R27, BBS5, TNFAIP6, GFOD1, DHDH, SLC39A10, MAFF, EGR1, KCNK5, DUSP8, FOSL2, TGFB2, MEST, ARL14, MYBPC1, PDZD2, CSRNP1, KLHL40, ABRA, MAP3K4, MYOT, TNC, FHIP1A
